Paper: PMC6891251
Gene lists read by software from the paper's tables and supplementary files (Rummagene). Names were converted to human gene symbols, whatever the organism studied; row order is not kept.

Column: mmc1.docx-5-HGNC_symbol
Caption: Multimedia component 1
Genes (8): MTCL3, AIFM2, EEIG2, SSUH2, SYTL4, XKRX, PCDHA5, GULP1
